Paper: PMC11055324
Source: Rummagene, which extracts columns of genes from supplementary tables. Genes are given as human symbols even where the study used another organism, and not in the table's order.

Column: 12905_2024_Article_3102.nxml-Table_2-Unnamed_0; 12905_2024_Article_3102.nxml-Table_3-Dependent_Variable
Genes (5): UBXN11, ERMAP, NPC1, RGN, DNPH1
